Paper: PMC9332578
Source: Rummagene, which extracts columns of genes from supplementary tables. Genes are given as human symbols even where the study used another organism, and not in the table's order.

Column: cimb-44-00225.nxml--Target
Caption: in this section and are summarized in separate tables (Table 1, Table 2 and **Table 3**)  Summary of studies on docking application for new ligand developmentPSMAFGFR2SSTR2CDK4NK1R
Genes (5): FGFR2, FOLH1, CDK4, TACR1, SSTR2
